Gene lists read by software from the paper's tables and supplementary files (Rummagene). Names were converted to human gene symbols, whatever the organism studied; row order is not kept.

Genes (55): HIC1, NTHL1, PSME3IP1, MRC2, PTPRH, MAN1A2, PLEKHH3, NRDC, KHK, BOD1L1, ZNF415, SEMA6D, PER1, ZNF653, SENP8, TST, MVP, NRG2, SOCS6, ANXA6, RSAD2, PROKR2, HYI, IVL, SRP72, SUB1, CA11, EMILIN2, DSC1, ALPK3, KCNJ1, AKT1S1, ARHGAP45, RBM19, OAS1, MMRN2, GMPPA, UGT2A1, KRIT1, EXOC3L4, SP140, USP42, CYFIP2, RANBP3, KDM1A, OSBPL2, EIF2B3, TRABD, VTN, RARA, TTF2, KLF6, CORO7, GNG12, IFITM3
Column: bbi-8-2014-045.nxml--SYMBOL
Caption: and IRS1 (insulin signaling), and SOD2 (oxidative stress) in adipose was down-regulated in SCE (**Table 5**)  Expression of genes associated with inflammation, oxidative stress and metabolism in subcutaneous adipose from healthy cows (no uterine infection, NUI) or cows with subclinical endometritis (SCE). Data were generated via quantitative RT-PCRGENETranscription regulatorsRXRAPPARGSREBF1TP53NFIL3Lipogenic enzymesLPIN1SCDFASNPLIN2Lipolytic-related (lipolysis)ABHD5LIPEPNPLA2Insulin signalingGHRSLC2A4IRS1Adipokines and hepatokinesADIPOQANGPTL4CCL5BCL2CCL2Oxidative stressSOD2Cytokines/inflammatory mediatorsIL6HPSAA3NFKB1STAT3

Genes (47): ZFP36, KDM5C, NUDT12, MSTN, CREM, EIF4E, COL1A2, B4GALT1, KLF16, THUMPD1, SYMPK, PLIN2, SLC38A1, MCOLN1, TMEM39B, GTF2E1, SCYL2, SMIM3, AGRN, ATP6V1B2, NMRK2, NDUFS6, POLR3E, TOMM70, ACVR2A, C15orf40, BLMH, SET, IRF2, ABHD3, CD99L2, PUM3, NR2E3, CNNM3, SLC34A2, SLC25A16, NDUFS7, TSPOAP1, SEMA3D, UGDH, AKT2, NID2, LSM3, COX6B2, SREBF2, CENPC, ASB1
Column: bbi-8-2014-045.nxml--SYMBOL_1

Genes (25): ABHD5, TP53, LIPE, SCD, RXRA, FASN, PNPLA2, PLIN2, GHR, IRS1, HP, IL6, CCL2, SOD2, ANGPTL4, BCL2, LPIN1, SREBF1, CCL5, STAT3, PPARG, NFKB1, ADIPOQ, NFIL3, SLC2A4
Column: bbi-8-2014-045.nxml--Unnamed_0

Paper: PMC3934763
